Paper: PMC7183889
Source: Rummagene, which extracts columns of genes from supplementary tables. Genes are given as human symbols even where the study used another organism, and not in the table's order.

Column: v1.xml-Table_1-Function
Genes (15): IFNG ITGB1 IFNK IVL CLDN1 KLK11 TGM5 ITGA5 FLG2 IFIT1 IFNA10 CLDN11 FLG OASL KLK1
